Paper: PMC12749249
Source: Rummagene, which extracts columns of genes from supplementary tables. Genes are given as human symbols even where the study used another organism, and not in the table's order.

Column: 41467_2025_66237_MOESM6_ESM.xlsx-Supplementary_Data_4-Unnamed_1
Genes (11): ABCA4 DMD EPHA8 EPHB3 FBN1 GJB1 HEXA NF1 NPC2 PAH PCSK9
